Paper: PMC8257660
Source: Rummagene, which extracts columns of genes from supplementary tables. Genes are given as human symbols even where the study used another organism, and not in the table's order.

Column: 41418_2021_740_MOESM1_ESM.docx-0-Genes
Caption: minus the Ct of the target gene. Primer sequences are given in Supplementary Table **S1**  Supplemental Material
Genes (6): KDM4C, GDF11, BMP2, GAPDH, BMP4, JUND
